Gene lists read by software from the paper's tables and supplementary files (Rummagene). Names were converted to human gene symbols, whatever the organism studied; row order is not kept.

Genes (8): ARG1, CD276, HAVCR2, IDO1, LAG3, STING1, TNFRSF18, VSIR
Column: KONI_A_2469377_SM4356.docx-0-IO_Drug_Target_Module

Genes (7): CD27, CD40, CD44, CD80, ICOS, IL7R, PDCD1LG2
Column: KONI_A_2469377_SM4356.docx-0-Immune_Activation_Status_Module

Genes (5): CD14, CD163, CD34, CEACAM8, FOXP3
Column: KONI_A_2469377_SM4356.docx-0-Immune_Cell_Typing_Module

Paper: PMC11853546
